Paper: PMC7815415
Gene lists read by software from the paper's tables and supplementary files (Rummagene). Names were converted to human gene symbols, whatever the organism studied; row order is not kept.

Column: ECAM2021-3956504.nxml--Gene_name
Caption: be related to lipid metabolism. Subsequently, 44 potential targets were used for further investigation (**Table 2**)  Information of potential targets related to lipid metabolismVDRHPGDSHMGCRLTA4HDPEP1PCTPPPARGRORAPLA2G10PNMTGSTM2
Genes (11): APOA2 CBR1 ESRRA FABP3 FABP4 FABP6 FABP7 GM2A PPARA PPARD SULT2A1

Column: ECAM2021-3956504.nxml--Unnamed_1
Genes (11): AKR1B1 AKR1C2 AKR1C3 ALB EPHX2 HSD11B1 HSD17B1 LSS NR1H3 NR1H4 PIK3R1

Column: ECAM2021-3956504.nxml--Unnamed_2
Genes (11): AKR1C1 BCHE CYP2C9 GC GSTM1 MAPKAPK2 NR1H2 PLA2G2A RXRA RXRB STS

Column: ECAM2021-3956504.nxml--Unnamed_3
Genes (11): DPEP1 GSTM2 HMGCR HPGDS LTA4H PCTP PLA2G10 PNMT PPARG RORA VDR
